Paper: PMC8643239
Source: Rummagene, which extracts columns of genes from supplementary tables. Genes are given as human symbols even where the study used another organism, and not in the table's order.

Column: BMRI2021-8141075.nxml--Gene_names
Caption: The top 5 targets, including VEGFA, MAPK3, SRC, PTGS2, and MAPK8 (**Table 4**)  The top 5 targets in PPI networkVEGFAMAPK3SRCPTGS2MAPK8
Genes (93): ABCB1, ABCC2, ABCG2, ACE, ACHE, ACP1, AKR1B1, AKR1B10, ALK, APP, AR, AVPR1A, CASR, CCR1, CD4, CDK4, CTSB, CTSL, CYP11B2, CYP19A1, CYP1A1, CYP1B1, CYP2A6, CYP2C19, CYP3A4, DNMT1, DUSP1, ELANE, ELAVL1, ESR1, ESR2, F10, F2, F2R, F3, FABP1, G6PD, GC, GLO1, HDAC2, HIF1A, HMGCR, HSD11B1, HSD11B2, HTR2B, ICAM1, IGF1R, ITGAL, ITGB2, KAT2B, KCNH2, KDR, MAP2K1, MAPK14, MAPK3, MAPK8, MAPT, MCL1, MDM2, MET, MMP12, MPO, NFE2L2, NOS1, NOS2, NOS3, NR1I2, NR3C1, PARP1, PLA2G1B, PLA2G7, PPARA, PRKCB, PRKCD, PSEN1, PTGS2, PTK2B, PTPN11, PTPN2, PTPRC, RELA, SLC6A2, SNCA, SRC, TGM2, TLR4, TOP1, TRPA1, TYMP, TYMS, VDR, VEGFA, XDH

Column: BMRI2021-8141075.nxml--Target_name
Caption: The top 5 targets, including VEGFA, MAPK3, SRC, PTGS2, and MAPK8 (**Table 4**)  The top 5 targets in PPI networkVEGFAMAPK3SRCPTGS2MAPK8
Genes (5): MAPK3, MAPK8, PTGS2, SRC, VEGFA
